Source: Rummagene, which extracts columns of genes from supplementary tables. Genes are given as human symbols even where the study used another organism, and not in the table's order.

Genes (28): IL17F EGF FLT3 IL18 CCL2 TNF CCL5 IL5 CXCL9 FGF2 IL10 IL3 IL7 IL22 IL27 CXCL10 CCL7 IL13 IL6 CCL3 IL15 CCL4 IL4 CCL11 IL2 CX3CL1 IL9 CXCL1
Column: EHF2-12-2077-s001.docx-2-Cytokine; EHF2-12-2077-s001.docx-3-Cytokine; EHF2-12-2077-s001.docx-4-Cytokine; EHF2-12-2077-s001.docx-5-Unnamed_0; EHF2-12-2077-s001.docx-12-Unnamed_0

Genes (21): IL13 CXCL10 IL6 CCL2 IL7 IL5 CCL3 CXCL9 IL18 CCL7 IL4 IL27 IL15 IL9 CCL5 IL10 IL3 IL17A IL22 IL17F CCL4
Column: EHF2-12-2077-s001.docx-10-Cytokine

Paper: PMC12055340
